Paper: PMC10587019
Gene lists read by software from the paper's tables and supplementary files (Rummagene). Names were converted to human gene symbols, whatever the organism studied; row order is not kept.

Column: 432_2023_5045_MOESM1_ESM.docx-0-Genes
Caption: Supplementary file1 (DOCX 2239 KB)
Genes (10): HNRNPA2B1 YTHDF1 IGF2BP3 IGF2BP2 IGF2BP1 LRPPRC RBMX HNRNPC RBM15B METTL3

Column: 432_2023_5045_MOESM1_ESM.docx-1-Genes
Caption: Supplementary file1 (DOCX 2239 KB)
Genes (8): CD44 POU5F1 GAPDH SOX2 CD24 NANOG EPCAM PROM1
